Source: Rummagene, which extracts columns of genes from supplementary tables. Genes are given as human symbols even where the study used another organism, and not in the table's order.

Genes (849): ADNP ADNP2 AEBP2 AFF1 AFF4 AGO1 AGO2 AHCTF1 AHR AHRR ALX4 APOBEC3B AR ARID1A ARID1B ARID2 ARID3A ARID5B ARNT ARNT2 ARRB1 ASCL1 ASCL2 ASH1L ATF1 ATF2 ATF3 ATF4 ATF5 ATF6 ATF7 ATF7IP ATOH1 ATRX AUTS2 BACC1 BACH1 BANF1 BARHL1 BARX1 BARX2 BATF BATF3 BBX BCL11A BCL3 BCL6 BCLAF1 BCOR BDP1 BHLHE40 BHLHE41 BMAL1 BMAL2 BMI1 BRCA1 BRD1 BRD2 BRD3 BRD4 BRD7 BRF1 BRF2 BTAF1 BTF3 CAMTA1 CAMTA2 CASP8AP2 CASZ1 CAVIN1 CBFB CBX1 CBX2 CBX3 CBX4 CBX5 CBX6 CBX7 CBX8 CCNT1 CCNT2 CD59 CDC5L CDCA2 CDK12 CDK7 CDK8 CDK9 CDX1 CDX2 CEBPA CEBPB CEBPD CEBPE CEBPG CEBPZ CENPC CENPT CHAMP1 CHD1 CHD2 CHD3 CHD4 CHD5 CHD7 CHD8 CHRM2 CIC CIITA CLOCK COIL COPS2 CREB1 CREB3 CREB3L1 CREB3L2 CREB3L4 CREBBP CREBL2 CREM CSDE1 CSNK2A1 CTBP1 CTBP2 CTCF CTCFL CTNNB1 CUX1 DBP DCP1A DDIT3 DDX11 DDX20 DDX21 DDX5 DEAF1 DEK DIDO1 DLX1 DLX2 DLX4 DLX6 DMRT1 DMRT2 DNMT1 DNMT3A DNMT3B DPF1 DPF2 DPPA2 DR1 DRAP1 DROSHA DYRK1A E2F1 E2F2 E2F3 E2F4 E2F5 E2F6 E2F7 E2F8 EBF1 EBNA1BP2 EED EGFR EGR1 EGR2 EHF EHMT2 ELF1 ELF2 ELF3 ELF4 ELK1 ELK3 ELK4 ELL ELL2 EMSY EMX1 EOMES EP300 EPAS1 EPOP ERF ERG ESR1 ESRRA ETS1 ETS2 ETV1 ETV4 ETV5 ETV6 ETV7 EVX1 EWSR1 EZH2 FANCD2 FERD3L FEV FGFR1 FLI1 FOS FOSL1 FOSL2 FOXA1 FOXA2 FOXC1 FOXD2 FOXD3 FOXF1 FOXF2 FOXG1 FOXH1 FOXJ2 FOXK1 FOXK2 FOXM1 FOXN3 FOXO1 FOXO3 FOXO4 FOXP1 FOXP2 FOXP3 FOXQ1 GABPA GAPDH GATA1 GATA2 GATA3 GATA4 GATA6 GATAD1 GATAD2B GCG GLI1 GLI2 GLI3 GLIS1 GLIS2 GLIS3 GLYR1 GMEB1 GMEB2 GPS2 GREB1 GRHL1 GRHL2 GRHL3 GTF2A2 GTF2B GTF2E2 GTF2F1 GTF3C1 GTF3C2 GZF1 H1-5 H2AX H2AZ1 HAND1 HAND2 HBP1 HCFC1 HDAC1 HDAC2 HDAC3 HDAC6 HDAC8 HDGF HECTD1 HES1 HES2 HES4 HES5 HES7 HESX1 HEXIM1 HEY1 HEYL HHEX HIC2 HIF1A HINFP HIRA HIVEP1 HIVEP3 HJURP HLF HLTF HMBOX1 HMG20A HMGA1 HMGN1 HMGN3 HNF1A HNF1B HNF4A HNF4G HNRNPL HNRNPLL HOXA1 HOXA10 HOXA11 HOXA13 HOXA2 HOXA4 HOXA5 HOXA6 HOXA7 HOXA9 HOXB1 HOXB13 HOXB2 HOXB4 HOXB5 HOXB6 HOXB7 HOXB8 HOXC11 HOXC13 HOXC6 HOXC8 HOXD1 HOXD11 HOXD13 HOXD4 HOXD9 HSF1 HSF2 HSF4 ICE1 ICE2 ID1 ID2 ID3 ID4 IKZF1 IKZF5 IL1RN ILK INO80 INTS11 INTS3 IRF1 IRF2 IRF3 IRF4 IRF5 IRF8 IRF9 IRX2 IRX3 IRX5 ISL1 ISL2 JARID2 JAZF1 JDP2 JMJD6 JUN JUNB JUND KAT2B KAT5 KAT8 KCMF1 KDM1A KDM1B KDM3A KDM4A KDM4B KDM5A KDM5B KDM5C KDM6B KLF1 KLF10 KLF11 KLF13 KLF15 KLF16 KLF3 KLF4 KLF5 KLF6 KLF9 KMT2A KMT2B L3MBTL2 L3MBTL3 L3MBTL4 LARP7 LCOR LEF1 LEO1 LHX2 LHX3 LHX4 LHX5 LHX6 LIN9 LMNA LMNB1 LMO1 LMTK3 LMX1B LRWD1 LYL1 MAF MAFB MAFF MAFG MAFK MAP1LC3A MAP2K1 MAPK1 MAX MAZ MBD2 MBD3 MBD3L2 MBD4 MBOAT4 MCM3 MCM5 MCM7 MCRS1 MECOM MECP2 MED1 MED12 MEF2A MEF2C MEF2D MEIS1 MEIS2 MEIS3 MEOX2 MEPCE MIER1 MITF MIXL1 MLLT1 MLLT3 MNT MORC2 MRE11 MRTFA MRTFB MSC MSX1 MSX2 MTA2 MTA3 MTF1 MTOR MXD1 MXD3 MXI1 MYB MYBL1 MYBL2 MYC MYCN MYF6 MYNN MYOD1 MYOG MYT1 MZF1 NANOG NBN NCAPG NCAPG2 NCOA1 NCOA3 NCOR1 NELFA NELFE NEUROD2 NEUROG3 NFAT5 NFATC1 NFATC3 NFATC4 NFE2 NFE2L1 NFE2L2 NFE2L3 NFIA NFIB NFIC NFIL3 NFKB1 NFKB2 NFKBIA NFRKB NFYA NFYB NFYC NHLH1 NIPBL NKRF NKX2-1 NKX2-2 NKX2-3 NKX2-5 NKX2-8 NKX3-1 NKX6-1 NME2 NONO NPAT NR0B2 NR1D1 NR1H2 NR1H3 NR1I2 NR2C2 NR2E3 NR2F1 NR2F2 NR2F6 NR3C1 NR3C2 NR4A1 NR4A2 NR5A2 NRF1 NSD2 NUP153 NUP98 OGT ORC1 ORC2 OTX1 OTX2 OVOL2 PAF1 PALB2 PARP1 PATZ1 PAX2 PAX5 PAX6 PBX1 PBX2 PBX3 PCF11 PCGF1 PCGF2 PCGF5 PCGF6 PDX1 PHF20 PHF6 PHF8 PIAS1 PITX1 PKNOX1 PLAG1 PLRG1 PML POLR2A POLR2B POLR2H POLR2M POLR3A POLR3D POLR3G POLR3GL POU2F1 POU2F2 POU3F2 POU5F1 PPARA PPARD PPARG PPARGC1A PRAME PRDM1 PRDM14 PRDM4 PRKDC PRMT1 PRMT5 PROX1 PRPF4 PTPN11 PTTG1 PWWP2A PYGO2 RAD21 RAD51 RARA RARG RAX2 RB1 RBBP5 RBCK1 RBL1 RBL2 RBPJ RCOR1 RELA RELB REPIN1 REST RFX1 RFX2 RFX5 RFX7 RING1 RLF RNF2 RORA RPA1 RPA2 RPE RUNX1 RUNX3 RUVBL1 RUVBL2 RXRA RXRG RYBP SALL4 SAP30 SATB1 SCML2 SETDB1 SETX SFMBT1 SFPQ SGF29 SIN3A SIRT6 SIX4 SIX5 SKI SMAD1 SMAD2 SMAD3 SMAD4 SMAD5 SMARCA1 SMARCA2 SMARCA4 SMARCA5 SMARCB1 SMARCC1 SMARCC2 SMARCE1 SMC1A SMC3 SMC4 SNAI1 SNAI2 SNAPC1 SNAPC2 SNAPC4 SNAPC5 SNRNP70 SOX13 SOX17 SOX2 SOX3 SOX4 SOX9 SP1 SP2 SP3 SP4 SPDEF SPI1 SPIB SRCAP SREBF1 SREBF2 SRF SRSF3 SSRP1 SSU72 STAG1 STAG2 STAT1 STAT2 STAT3 STAT4 STAT5A STAT5B STAT6 SUMO1 SUMO2 SUPT20H SUPT5H SUZ12 SVIL TAF1 TAF7 TAL1 TARDBP TASOR TAT TBL1X TBL1XR1 TBP TBX21 TBX3 TBX5 TBXT TCF12 TCF4 TCF7 TCF7L1 TCF7L2 TCFL5 TCOF1 TDRD3 TEAD2 TEAD4 TERF1 TERF2 TET2 TET3 TFAM TFAP2A TFAP2C TFAP4 TFCP2 TFDP1 TFDP2 TFE3 TFEB TGIF1 TGIF2 THAP1 THAP11 THAP4 TLE3 TLX1 TOE1 TOP1 TOP2B TOX4 TP53 TP63 TP73 TRIM22 TRIM24 TRIM25 TRIM28 TRPS1 TRRAP TSC22D4 TSHZ1 TTF2 U2AF1 UBP1 UBTF USF1 USF2 USP49 VDR VEZF1 WDHD1 WDR5 WIZ WRNIP1 WWTR1 XBP1 XRCC4 XRN2 YAP1 YBX1 YBX3 YY1 ZBED1 ZBED4 ZBTB10 ZBTB11 ZBTB17 ZBTB2 ZBTB33 ZBTB35 ZBTB39 ZBTB4 ZBTB40 ZBTB7A ZBTB7B ZC3H11A ZC3H8 ZEB1 ZEB2 ZFAT ZFHX3 ZFP42 ZFX ZIC2 ZKSCAN1 ZKSCAN8 ZMIZ1 ZMYM3 ZNF12 ZNF143 ZNF175 ZNF18 ZNF197 ZNF207 ZNF217 ZNF236 ZNF24 ZNF250 ZNF263 ZNF266 ZNF274 ZNF280D ZNF281 ZNF3 ZNF318 ZNF335 ZNF384 ZNF395 ZNF407 ZNF410 ZNF486 ZNF512 ZNF581 ZNF584 ZNF589 ZNF592 ZNF597 ZNF639 ZNF644 ZNF687 ZNF706 ZNF711 ZNF740 ZNF750 ZNF75A ZNF766 ZNF83 ZNF84 ZSCAN2 ZSCAN29 ZZZ3
Column: 12915_2025_2313_MOESM2_ESM.xlsx-Table_S8-Unnamed_3

Paper: PMC12261737
